Paper: PMC10115804
Gene lists read by software from the paper's tables and supplementary files (Rummagene). Names were converted to human gene symbols, whatever the organism studied; row order is not kept.

Column: 41598_2023_Article_33663.nxml--Symbol
Caption: search and build-connect functions of IPA to identify 40 predicted target mRNA genes (Table **2**)  Predicted mRNA target gene of differentially expressed miRNAsADRB2ALOX15BDNFC3AR1CCL11CCL17CCL5CD14CXCL8CYSLTR1CYSLTR2ERBB2FCER2HAVCR2IgEIL10IL13IL1AIL1BIL1RAPIL1RL1IL2IL3IL33IL4IL4RIL7RITGB3MMP9MS4A2NGFNOS2NRG1NTRK2PDE4DSTAT6TGFB1TLR4TNFSF4TSLP
Genes (39): CCL11, TNFSF4, CYSLTR1, IL33R, NRG1, NOS2, PDE4D, IL33, IL3, NGF, ALOX15, IL10, ERBB2, ADRB2, IL4R, CCL17, CXCL8, MMP9, IL7R, STAT6, CYSLTR2, CCL5, TSLP, HAVCR2, IL13, C3AR1, TGFB1, NTRK2, IL1RAP, MS4A2, ITGB3, IL1A, TLR4, FCER2, IL4, BDNF, IL1B, CD14, IL2

Column: 41598_2023_33663_MOESM9_ESM.docx-0-From_Molecule_s
Caption: airway inflammation in asthma, FcεRI signaling, IL-4 signaling, and the Th2 pathway (supplemental Figs. **S3**)  Supplementary Information 9
Genes (31): CD14, CXCL8, TSLP, IL13, NGF, TLR4, NRG1, IL3, CYSLTR2, IL1A, STAT6, BDNF, IL4R, IL7R, ERBB2, TGFB1, IL2, IL33, IL1B, FCER2, PDE4D, IL10, CCL5, HAVCR2, ADRB2, NOS2, ITGB3, MMP9, IL4, IL1RAP, ALOX15

Column: 41598_2023_33663_MOESM9_ESM.docx-0-To_Molecule_s
Caption: airway inflammation in asthma, FcεRI signaling, IL-4 signaling, and the Th2 pathway (supplemental Figs. **S3**)  Supplementary Information 9
Genes (33): IL4R, IL2, CXCL8, BDNF, NRG1, IL33R, IL1B, IL13, MMP9, CD14, CCL17, CYSLTR1, IL1A, STAT6, CCL5, TLR4, FCER2, IL4, ERBB2, IL10, ALOX15, NOS2, ADRB2, CCL11, TNFSF4, IL7R, TSLP, ITGB3, TGFB1, C3AR1, NTRK2, CYSLTR2, MS4A2
